Source: Rummagene, which extracts columns of genes from supplementary tables. Genes are given as human symbols even where the study used another organism, and not in the table's order.

Genes (21): DEFB103A, DEFB103B, DEFB104A, DEFB104B, DEFB105A, DEFB105B, DEFB106A, DEFB106B, DEFB107A, DEFB107B, DEFB109B, DEFB4A, FAM90A10, FAM90A14, FAM90A18, FAM90A19, FAM90A7, FAM90A8, FAM90A9, SPAG11A, SPAG11B
Column: 41422_2022_736_MOESM11_ESM.xlsx-Copy_number_amplification-8p23_1
Caption: 17q24.3 and 22q11.23, among others (see Materials and methods; Fig. 1g; Supplementary information, Table **S2**)  Table S2

Genes (5): ARL17A, ARL17B, LRRC37A, LRRC37A2, NSF
Column: 41422_2022_736_MOESM11_ESM.xlsx-Copy_number_amplification-17q21_31
Caption: 17q24.3 and 22q11.23, among others (see Materials and methods; Fig. 1g; Supplementary information, Table **S2**)  Table S2

Genes (7): ZNF136, ZNF20, ZNF44, ZNF442, ZNF563, ZNF625, ZNF799
Column: 41422_2022_736_MOESM11_ESM.xlsx-Copy_number_amplification-19p13_2
Caption: 17q24.3 and 22q11.23, among others (see Materials and methods; Fig. 1g; Supplementary information, Table **S2**)  Table S2

Genes (5): CCL3L1, CCL3L3, CCL4L1, CCL4L2, TBC1D3C
Column: 41422_2022_736_MOESM11_ESM.xlsx-Copy_number_amplification-17q12_1; 41422_2022_736_MOESM11_ESM.xlsx-Copy_number_deletion-17q12
Caption: 17q24.3 and 22q11.23, among others (see Materials and methods; Fig. 1g; Supplementary information, Table **S2**)  Table S2

Genes (5): DDT, DDTL, GSTT2, GSTT2B, GSTT4
Column: 41422_2022_736_MOESM11_ESM.xlsx-Copy_number_amplification-22q11_23
Caption: 17q24.3 and 22q11.23, among others (see Materials and methods; Fig. 1g; Supplementary information, Table **S2**)  Table S2

Genes (20): OR14C36, OR2AK2, OR2G6, OR2L13, OR2L2, OR2L3, OR2L8, OR2M2, OR2M3, OR2M4, OR2M5, OR2M7, OR2T1, OR2T12, OR2T2, OR2T3, OR2T33, OR2T4, OR2T5, OR2T6
Column: 41422_2022_736_MOESM11_ESM.xlsx-Copy_number_amplification-1q44
Caption: 17q24.3 and 22q11.23, among others (see Materials and methods; Fig. 1g; Supplementary information, Table **S2**)  Table S2

Genes (9): H2BC18, NBPF11, NBPF14, NBPF15, PPIAL4A, PPIAL4C, PPIAL4D, PPIAL4E, PPIAL4F
Column: 41422_2022_736_MOESM11_ESM.xlsx-Copy_number_amplification-1q21_2
Caption: 17q24.3 and 22q11.23, among others (see Materials and methods; Fig. 1g; Supplementary information, Table **S2**)  Table S2

Genes (19): DEFB103A, DEFB103B, DEFB104A, DEFB104B, DEFB105A, DEFB105B, DEFB106A, DEFB106B, DEFB107A, DEFB107B, FAM90A10, FAM90A14, FAM90A18, FAM90A19, FAM90A7, FAM90A8, FAM90A9, SPAG11A, SPAG11B
Column: 41422_2022_736_MOESM11_ESM.xlsx-Copy_number_deletion-8p23_1
Caption: 17q24.3 and 22q11.23, among others (see Materials and methods; Fig. 1g; Supplementary information, Table **S2**)  Table S2

Genes (5): OR4K2, OR4K5, OR4M1, OR4N2, OR4Q3
Column: 41422_2022_736_MOESM11_ESM.xlsx-Copy_number_deletion-14q11_2
Caption: 17q24.3 and 22q11.23, among others (see Materials and methods; Fig. 1g; Supplementary information, Table **S2**)  Table S2

Genes (6): PSG1, PSG11, PSG2, PSG6, PSG7, PSG8
Column: 41422_2022_736_MOESM11_ESM.xlsx-Copy_number_deletion-19q13_2_1
Caption: 17q24.3 and 22q11.23, among others (see Materials and methods; Fig. 1g; Supplementary information, Table **S2**)  Table S2

Genes (26): ABI2, ALS2, BMPR2, CARF, CASP10, CASP8, CATSPERT, CDK15, CFLAR, CYP20A1, FAM117B, FLACC1, FZD7, HYCC2, ICA1L, MPP4, NBEAL1, NDUFB3, NIF3L1, NOP58, ORC2, STRADB, SUMO1, TMEM237, TRAK2, WDR12
Column: 41422_2022_736_MOESM11_ESM.xlsx-Copy_number_deletion-2q33_1
Caption: 17q24.3 and 22q11.23, among others (see Materials and methods; Fig. 1g; Supplementary information, Table **S2**)  Table S2

Genes (16): BSCL2, CSKMT, GNG3, HNRNPUL2, LRRN4CL, NXF1, POLR2G, STX5, TAF6L, TMEM179B, TMEM223, TTC9C, UBXN1, UQCC3, WDR74, ZBTB3
Column: 41422_2022_736_MOESM11_ESM.xlsx-Copy_number_deletion-11q12_3
Caption: 17q24.3 and 22q11.23, among others (see Materials and methods; Fig. 1g; Supplementary information, Table **S2**)  Table S2

Genes (32): ACP2, AGBL2, AMBRA1, ARFGAP2, ARHGAP1, ATG13, C1QTNF4, CELF1, CHRM4, CKAP5, CSTPP1, DDB2, F2, FAM180B, FNBP4, HARBI1, KBTBD4, LRP4, MADD, MDK, MTCH2, MYBPC3, NDUFS3, NR1H3, NUP160, PACSIN3, PSMC3, PTPMT1, RAPSN, SLC39A13, SPI1, ZNF408
Column: 41422_2022_736_MOESM11_ESM.xlsx-Copy_number_deletion-11p11_2
Caption: 17q24.3 and 22q11.23, among others (see Materials and methods; Fig. 1g; Supplementary information, Table **S2**)  Table S2

Genes (8): ADA2, ATP6V1E1, BCL2L13, CECR2, HDHD5, IL17RA, SLC25A18, TMEM121B
Column: 41422_2022_736_MOESM11_ESM.xlsx-Copy_number_deletion-22q11_1_1
Caption: 17q24.3 and 22q11.23, among others (see Materials and methods; Fig. 1g; Supplementary information, Table **S2**)  Table S2

Genes (37): ACTL6B, AGFG2, AP4M1, CNPY4, COPS6, EPO, FBXO24, GAL3ST4, GIGYF1, GNB2, GPC2, LAMTOR4, LRCH4, MBLAC1, MCM7, MEPCE, MOSPD3, NYAP1, PCOLCE, PILRA, PILRB, POP7, PPP1R35, PVRIG, SAP25, SPACDR, SPDYE3, STAG3, TAF6, TFR2, TRAPPC14, TSC22D4, ZAN, ZCWPW1, ZKSCAN1, ZNF3, ZSCAN21
Column: 41422_2022_736_MOESM11_ESM.xlsx-Copy_number_deletion-7q22_1_1
Caption: 17q24.3 and 22q11.23, among others (see Materials and methods; Fig. 1g; Supplementary information, Table **S2**)  Table S2

Genes (731): ABCA1, ABCA2, ABHD17B, ABITRAM, ABL1, ABO, ACER2, ACO1, ACTL7A, ACTL7B, ADAMTS13, ADAMTSL1, ADAMTSL2, ADGRD2, AGPAT2, AGTPBP1, AIF1L, AJM1, AK1, AK3, AK8, AKNA, ALAD, ALDH1A1, ALDH1B1, ALDOB, ALG2, AMBP, ANAPC2, ANGPTL2, ANKRD18A, ANKRD18B, ANKRD20A1, ANKS6, ANP32B, ANXA1, AOPEP, APBA1, APTX, AQP3, AQP7, ARHGEF39, ARID3C, ARPC5L, ARRDC1, ASB6, ASPN, ASS1, ASTN2, ATOSB, ATP6V1G1, AUH, B4GALT1, BAAT, BAG1, BARHL1, BARX1, BBLN, BICD2, BNC2, BRD10, BRD3, BRD3OS, BSPRY, C5, C8G, C9orf152, C9orf153, C9orf40, C9orf43, C9orf50, C9orf57, C9orf72, C9orf78, C9orf85, CA9, CAAP1, CACFD1, CACNA1B, CAMSAP1, CARD19, CARD9, CARNMT1, CAVIN4, CCDC107, CCDC171, CCDC180, CCDC183, CCIN, CCL19, CCL21, CCL27, CD274, CD72, CDC14B, CDC26, CDC37L1, CDK20, CDK5RAP2, CDK9, CDKN2A, CDKN2B, CEL, CEMIP2, CENPP, CEP78, CER1, CERCAM, CFAP157, CFAP77, CFAP95, CHMP5, CIMIP2A, CIMIP2B, CIZ1, CKS2, CLIC3, CLTA, CNTFR, CNTLN, CNTNAP3, CNTNAP3B, CNTRL, COL15A1, COL27A1, COL5A1, COQ4, CORO2A, CRAT, CRB2, CREB3, CTNNAL1, CTSL, CTSV, CYLC2, CYSRT1, DAB2IP, DAPK1, DBH, DCAF10, DCAF12, DCTN3, DDX31, DENND1A, DENND4C, DIPK1B, DIRAS2, DMAC1, DMRT1, DMRT2, DMRT3, DMRTA1, DNAI1, DNAJA1, DNAJB5, DNAJC25, DNAJC25-GNG10, DNLZ, DNM1, DOCK8, DOLK, DOLPP1, DPH7, DPM2, DPP7, DYNC2I2, ECM2, ECPAS, EDF1, EEIG1, EGFL7, EHMT1, ELAVL2, ELP1, ENDOG, ENG, ENHO, ENTPD2, ENTPD8, ENTR1, ENTREP1, EPB41L4B, EQTN, ERCC6L2, ERMP1, ERP44, EXD3, EXOSC2, EXOSC3, FAM120A, FAM120AOS, FAM163B, FAM219A, FAM221B, FAM78A, FANCC, FANCG, FBP1, FBP2, FBXO10, FBXW2, FBXW5, FCN1, FCN2, FGD3, FIBCD1, FKBP15, FKTN, FNBP1, FOCAD, FOXB2, FOXD4, FOXD4L3, FOXD4L4, FOXD4L5, FOXD4L6, FOXE1, FPGS, FREM1, FRMD3, FRMPD1, FRRS1L, FSD1L, FUBP3, FUT7, FXN, GABBR2, GADD45G, GALNT12, GALT, GAPVD1, GARNL3, GAS1, GBA2, GBGT1, GCNT1, GDA, GFI1B, GGTA1, GKAP1, GLDC, GLE1, GLIPR2, GLIS3, GLT6D1, GNA14, GNAQ, GNE, GNG10, GOLGA1, GOLGA2, GOLM1, GPR107, GPR21, GPSM1, GRHPR, GRIN1, GRIN3A, GSN, GTF3C4, GTF3C5, HABP4, HACD4, HAUS6, HDHD3, HEMGN, HINT2, HNRNPK, HRCT1, HSD17B3, HSDL2, HSPA5, IARS1, IDNK, IER5L, IFNA1, IFNA10, IFNA13, IFNA14, IFNA16, IFNA17, IFNA2, IFNA21, IFNA4, IFNA5, IFNA6, IFNA7, IFNA8, IFNB1, IFNE, IFNK, IFNW1, IFT74, IGFBPL1, IL11RA, IL33, INIP, INPP5E, INSL4, INSL6, INVS, IPPK, ISCA1, JAK2, KANK1, KCNT1, KCNV2, KDM4C, KIAA1958, KIF12, KIF24, KIF27, KLF4, KLF9, KLHL9, KYAT1, LAMC3, LCN1, LCN10, LCN12, LCN15, LCN2, LCN6, LCN8, LCN9, LCNL1, LHX2, LHX3, LHX6, LINGO2, LMX1B, LPAR1, LRRC19, LRRC26, LRRC8A, LRSAM1, LURAP1L, MAMDC2, MAMDC4, MAN1B1, MAPKAP1, MED22, MED27, MEGF9, MELK, MIGA2, MLANA, MLLT3, MOB3B, MORN5, MPDZ, MRPL41, MRPL50, MRPS2, MRRF, MSANTD3, MSANTD3-TMEFF1, MSMP, MTAP, MUSK, MVB12B, MYMK, MYORG, NAA35, NACC2, NAIF1, NANS, NCBP1, NCS1, NDOR1, NDUFA8, NDUFB6, NEK6, NELFB, NFIB, NFIL3, NFX1, NIBAN2, NINJ1, NIPSNAP3A, NIPSNAP3B, NMRK1, NOL6, NOL8, NOTCH1, NOXA1, NPDC1, NPR2, NR4A3, NR5A1, NR6A1, NRARP, NSMF, NTMT1, NTNG2, NTRK2, NUDT2, NUP188, NUP214, NUTM2F, NUTM2G, NXNL2, OBP2A, OBP2B, ODF2, OGN, OLFM1, OLFML2A, OMD, OR13C2, OR13C3, OR13C4, OR13C5, OR13C8, OR13C9, OR13D1, OR13F1, OR13J1, OR1B1, OR1J1, OR1J2, OR1J4, OR1K1, OR1L1, OR1L3, OR1L4, OR1L6, OR1L8, OR1N1, OR1N2, OR1Q1, OR2K2, OR2S2, OR5C1, ORM1, ORM2, OSTF1, PABIR1, PAEP, PALM2AKAP2, PAPPA, PAX5, PAXX, PBX3, PCSK5, PDCD1LG2, PDCL, PGAP4, PGM5, PHF19, PHF2, PHPT1, PHYHD1, PIERCE1, PIGO, PIP5K1B, PIP5KL1, PKN3, PLAA, PLGRKT, PLIN2, PLPP6, PLPP7, PLPPR1, PMPCA, PNPLA7, POLE3, POLR1E, POMT1, PPP1R26, PPP3R2, PPP6C, PRDM12, PRKACG, PRPF4, PRRC2B, PRRX2, PRSS3, PRUNE2, PRXL2C, PSAT1, PSIP1, PSMB7, PSMD5, PTAR1, PTBP3, PTCH1, PTGDS, PTGES, PTGES2, PTGR1, PTGS1, PTPA, PTPDC1, PTPN3, PTPRD, PTRH1, PUM3, QNG1, QRFP, QSOX2, RAB14, RABEPK, RABGAP1, RABL6, RAD23B, RALGDS, RALGPS1, RANBP6, RAPGEF1, RASEF, RBM18, RC3H2, RCL1, RECK, REXO4, RFK, RFX3, RGP1, RGS3, RIC1, RIGI, RLN1, RLN2, RMI1, RNF183, RNF20, RNF208, RNF224, RNF38, ROR2, RORB, RPL12, RPL35, RPL7A, RPP25L, RPS6, RRAGA, RUSC2, RXRA, S1PR3, SAPCD2, SARDH, SAXO1, SCAI, SEC16A, SEC61B, SECISBP2, SEMA4D, SET, SETX, SH2D3C, SH3GL2, SH3GLB2, SHB, SHC3, SHOC1, SIGMAR1, SIT1, SLC1A1, SLC24A2, SLC25A25, SLC25A51, SLC27A4, SLC28A3, SLC2A6, SLC2A8, SLC31A1, SLC31A2, SLC34A3, SLC35D2, SLC44A1, SLC46A2, SLC71A2, SMARCA2, SMC2, SMC5, SMU1, SNAPC3, SNAPC4, SNX30, SOHLH1, SPACA9, SPAG8, SPATA31A1, SPATA31A3, SPATA31A5, SPATA31A6, SPATA31A7, SPATA31C1, SPATA31C2, SPATA31D1, SPATA31D4, SPATA31E1, SPATA31F1, SPATA31G1, SPATA6L, SPIN1, SPINK4, SPMIP6, SPOUT1, SPTAN1, SPTLC1, SSNA1, ST6GALNAC4, ST6GALNAC6, STKLD1, STOM, STOML2, STPG3, STRBP, STX17, STXBP1, SURF1, SURF2, SURF4, SURF6, SUSD1, SUSD3, SVEP1, SWI5, SYK, TAF1L, TAL2, TBC1D13, TBC1D2, TDRD7, TEK, TESK1, TEX10, TGFBR1, TJP2, TLE1, TLE4, TLN1, TLR4, TMC1, TMEFF1, TMEM141, TMEM203, TMEM215, TMEM245, TMEM250, TMEM252, TMEM268, TMEM38B, TMEM8B, TMOD1, TNC, TNFSF15, TNFSF8, TOMM5, TOPORS, TOR1A, TOR1B, TOR2A, TOR4A, TPD52L3, TPM2, TPRN, TRAF1, TRAF2, TRIM14, TRIM32, TRMO, TRMT10B, TRPM3, TRPM6, TRUB2, TSC1, TSTD2, TTC16, TTC39B, TTF1, TTLL11, TUBB4B, TUSC1, TUT7, TXN, TXNDC8, TYRP1, UAP1L1, UBAC1, UBAP1, UBAP2, UBE2R2, UBQLN1, UCK1, UGCG, UHRF2, UNC13B, URM1, USP20, VAV2, VCP, VLDLR, VPS13A, WASHC1, WDR31, WDR38, WDR5, WHRN, WNK2, XPA, ZBTB26, ZBTB34, ZBTB43, ZBTB5, ZBTB6, ZCCHC7, ZDHHC12, ZDHHC21, ZER1, ZFAND5, ZFP37, ZMYND19, ZNF169, ZNF189, ZNF367, ZNF462, ZNF483, ZNF484, ZNF510, ZNF618, ZNF658, ZNF782, ZNF79, ZNF883, ZNG1A, ZNG1E, ZNG1F
Column: 41422_2022_736_MOESM11_ESM.xlsx-Copy_number_deletion-9q34_11
Caption: 17q24.3 and 22q11.23, among others (see Materials and methods; Fig. 1g; Supplementary information, Table **S2**)  Table S2

Genes (1230): AAMDC, AASDHPPT, ABCC8, ABCG4, ABTB2, ACAD8, ACAT1, ACCS, ACCSL, ACER3, ACP2, ACRV1, ACTN3, ACY3, ADAMTS15, ADAMTS8, ADM, AGBL2, AHNAK, AIP, AKIP1, ALDH3B1, ALDH3B2, ALG8, ALG9, ALKBH3, ALKBH8, ALX4, AMBRA1, AMOTL1, AMPD3, ANAPC15, ANGPTL5, ANKK1, ANKRD13D, ANKRD42, ANKRD49, ANO1, ANO3, ANO5, ANO9, AP2A2, APBB1, API5, APIP, APLNR, APLP2, APOA1, APOA4, APOA5, APOC3, AQP11, ARAP1, ARCN1, ARFGAP2, ARFIP2, ARHGAP1, ARHGAP20, ARHGAP32, ARHGAP42, ARHGEF12, ARHGEF17, ARL14EP, ARL2, ARRB1, ART1, ART5, ASCL2, ASCL3, ASRGL1, ATG13, ATG16L2, ATG2A, ATL3, ATM, ATP5MG, B3GAT1, B3GAT3, B3GNT6, B4GALNT4, BACE1, BAD, BANF1, BARX2, BATF2, BBOX1, BBS1, BCL9L, BCO2, BDNF, BEST1, BET1L, BIRC2, BIRC3, BKGD, BLID, BMAL1, BRMS1, BRSK2, BSCL2, BSX, BTBD10, BTBD18, BTG4, BUD13, C11orf16, C11orf21, C11orf24, C11orf42, C11orf52, C11orf58, C11orf65, C11orf68, C11orf71, C11orf86, C11orf87, C11orf91, C11orf96, C1QTNF4, C1QTNF5, C2CD2L, C2CD3, CABP2, CABP4, CADM1, CALCA, CALCB, CAPN1, CAPN5, CAPRIN1, CARD16, CARD18, CARNS1, CARS1, CASP1, CASP12, CASP4, CASP5, CAT, CATSPER1, CATSPERZ, CAVIN3, CBL, CCDC15, CCDC34, CCDC73, CCDC81, CCDC82, CCDC83, CCDC85B, CCDC86, CCDC87, CCDC88B, CCDC89, CCDC90B, CCKBR, CCND1, CCS, CD151, CD248, CD3D, CD3E, CD3G, CD44, CD5, CD59, CD6, CD81, CD82, CDC42BPG, CDC42EP2, CDCA5, CDHR5, CDK2AP2, CDKN1C, CDON, CELF1, CENATAC, CEND1, CEP126, CEP164, CEP295, CEP57, CFAP300, CFAP68, CFL1, CHEK1, CHID1, CHKA, CHORDC1, CHRDL2, CHRM1, CHRM4, CHRNA10, CHST1, CIMAP1A, CKAP5, CLCF1, CLDN25, CLMP, CLNS1A, CLP1, CLPB, CNGA4, CNIH2, CNOT12, CNTF, CNTN5, COA4, COMMD9, COPB1, CORO1B, COX8A, CPSF7, CPT1A, CRACR2B, CREB3L1, CREBZF, CRTAM, CRY2, CRYAB, CSKMT, CSNK2A3, CSRP3, CST6, CSTF3, CSTPP1, CTNND1, CTR9, CTSC, CTSD, CTSF, CTSW, CTTN, CUL5, CWC15, CWF19L2, CXCR5, CYB561A3, CYB5R2, CYP2R1, DAGLA, DBX1, DCDC1, DCHS1, DCPS, DCUN1D5, DDB1, DDB2, DDI1, DDIAS, DDX10, DDX25, DDX6, DEAF1, DEFB108B, DENND2B, DENND5A, DEPDC7, DEUP1, DGAT2, DGKZ, DHCR7, DIXDC1, DKK3, DLAT, DLG2, DNAJB13, DNAJC24, DNAJC4, DNHD1, DPAGT1, DPF2, DPP3, DRAP1, DRC12, DRD2, DRD4, DSCAML1, DTX4, DUSP8, DYNC2H1, E2F8, EED, EEF1G, EFEMP2, EHBP1L1, EHD1, EHF, EI24, EIF1AD, EIF3F, EIF3M, EIF4G2, ELF5, ELMOD1, ELP4, EML3, EMSY, ENDOD1, EPS8L2, ESAM, ESRRA, ETS1, EXPH5, EXT2, F2, FADD, FADS1, FADS2, FADS3, FAM111A, FAM111B, FAM168A, FAM180B, FAM181B, FAM76B, FAM89B, FANCF, FAR1, FAT3, FAU, FBXO3, FCHSD2, FDX1, FDXACB1, FEN1, FERMT3, FEZ1, FGF19, FGF3, FGF4, FHIP1B, FIBIN, FIBP, FJX1, FKBP2, FLI1, FLRT1, FNBP4, FOLH1, FOLR1, FOLR2, FOLR3, FOSL1, FOXR1, FOXRED1, FREY1, FRMD8, FSHB, FTH1, FUT4, FXYD2, FXYD6, FXYD6-FXYD2, FYRD1, FZD4, GAB2, GAL, GAL3ST3, GALNT18, GANAB, GAS2, GATD1, GDPD4, GDPD5, GLB1L2, GLB1L3, GLYAT, GLYATL1, GLYATL2, GNG3, GPHA2, GPR137, GPR152, GPR83, GRAMD1B, GRIA4, GRIK4, GRK2, GRM5, GSTP1, GTF2H1, GUCY1A2, H2AX, HARBI1, HBB, HBD, HBE1, HBG1, HBG2, HEPACAM, HEPHL1, HEPN1, HIKESHI, HINFP, HIPK3, HMBS, HNRNPUL2, HOATZ, HPS5, HPX, HRAS, HSD17B12, HSPA8, HSPB2, HTATIP2, HTR3A, HTR3B, HYLS1, HYOU1, IFITM1, IFITM10, IFITM2, IFITM3, IFITM5, IFT46, IFTAP, IGF2, IGHMBP2, IGSF22, IGSF9B, IL10RA, IL18, IL18BP, ILK, IMMP1L, INCENP, INPPL1, INS, INS-IGF2, INSC, INTS4, INTS5, IPO7, IRAG1, IRF7, IZUMO1R, JAM3, JAML, JHY, JRKL, KAT5, KBTBD3, KBTBD4, KCNA4, KCNC1, KCNE3, KCNJ1, KCNJ11, KCNJ5, KCNK4, KCNK7, KCNQ1, KCTD14, KCTD21, KDM2A, KDM4D, KDM4E, KIAA1549L, KIF18A, KIRREL3, KLC2, KLHL35, KMT2A, KMT5B, KRTAP5-1, KRTAP5-10, KRTAP5-11, KRTAP5-2, KRTAP5-3, KRTAP5-4, KRTAP5-5, KRTAP5-6, KRTAP5-7, KRTAP5-8, KRTAP5-9, LAMTOR1, LARGE2, LAYN, LDHA, LDHAL6A, LDHC, LDLRAD3, LGALS12, LGR4, LIN7C, LIPT2, LMNTD2, LMO1, LMO2, LPXN, LRFN4, LRP4, LRP5, LRRC10B, LRRC32, LRRC4C, LRRC55, LRRC56, LRRN4CL, LRTOMT, LSP1, LTBP3, LTO1, LUZP2, LYVE1, MACROD1, MADD, MAJIN, MAML2, MAP3K11, MAP4K2, MAP6, MAPK8IP1, MARK2, MCAM, MDK, ME3, MED17, MED19, MEN1, METTL15, MFRP, MICAL2, MMP1, MMP10, MMP12, MMP13, MMP20, MMP26, MMP27, MMP3, MMP7, MMP8, MOB2, MOGAT2, MPEG1, MPPED2, MPZL2, MPZL3, MRE11, MRGPRD, MRGPRE, MRGPRF, MRGPRG, MRGPRX1, MRGPRX2, MRGPRX3, MRGPRX4, MRPL11, MRPL16, MRPL17, MRPL21, MRPL23, MRPL48, MRPL49, MS4A1, MS4A10, MS4A12, MS4A13, MS4A14, MS4A15, MS4A2, MS4A3, MS4A4A, MS4A5, MS4A6A, MS4A6E, MS4A7, MS4A8, MSANTD2, MSANTD4, MTA2, MTCH2, MTMR2, MTNR1B, MUC15, MUC2, MUC5B, MUC6, MUS81, MYBPC3, MYEOV, MYO7A, MYOD1, MYRF, NAA40, NAALAD2, NAALADL1, NADSYN1, NAP1L4, NARS2, NAT10, NAV2, NCAM1, NCAPD3, NCR3LG1, NDUFC2, NDUFC2-KCTD14, NDUFS3, NDUFS8, NDUFV1, NECTIN1, NELL1, NEU3, NFRKB, NHERF4, NKAPD1, NLRP10, NLRP14, NLRP6, NLRX1, NNMT, NOX4, NPAS4, NPAT, NR1H3, NRGN, NRIP3, NRXN2, NTM, NUCB2, NUDT22, NUDT8, NUMA1, NUP160, NUP98, NXF1, NXPE1, NXPE2, NXPE4, OAF, OLFML1, OMP, OOSP2, OPCML, OR10A2, OR10A3, OR10A4, OR10A5, OR10A6, OR10AG1, OR10G4, OR10G7, OR10G8, OR10G9, OR10Q1, OR10S1, OR10V1, OR10W1, OR1S1, OR1S2, OR2AG1, OR2AG2, OR2AT4, OR2D2, OR2D3, OR4A15, OR4A16, OR4A47, OR4A5, OR4B1, OR4C11, OR4C12, OR4C13, OR4C15, OR4C16, OR4C3, OR4C45, OR4C46, OR4C6, OR4D10, OR4D11, OR4D5, OR4D6, OR4D9, OR4P4, OR4S1, OR4S2, OR4X1, OR4X2, OR51A2, OR51A4, OR51A7, OR51B2, OR51B4, OR51B5, OR51B6, OR51D1, OR51E1, OR51E2, OR51F1, OR51F2, OR51G1, OR51G2, OR51I1, OR51I2, OR51L1, OR51M1, OR51Q1, OR51S1, OR51T1, OR51V1, OR52A1, OR52A5, OR52B2, OR52B4, OR52B6, OR52D1, OR52E2, OR52E4, OR52E6, OR52E8, OR52H1, OR52I1, OR52I2, OR52J3, OR52K1, OR52K2, OR52L1, OR52M1, OR52N1, OR52N2, OR52N4, OR52N5, OR52R1, OR52W1, OR56A1, OR56A3, OR56A4, OR56A5, OR56B1, OR56B4, OR5A1, OR5A2, OR5AK2, OR5AN1, OR5AP2, OR5AR1, OR5AS1, OR5B12, OR5B17, OR5B2, OR5B21, OR5B3, OR5D13, OR5D14, OR5D16, OR5D18, OR5F1, OR5I1, OR5J2, OR5L1, OR5L2, OR5M1, OR5M10, OR5M11, OR5M3, OR5M8, OR5M9, OR5P2, OR5P3, OR5T1, OR5T2, OR5T3, OR5W2, OR6A2, OR6M1, OR6Q1, OR6T1, OR6X1, OR8A1, OR8B12, OR8B2, OR8B3, OR8B4, OR8B8, OR8D1, OR8D2, OR8D4, OR8G1, OR8G5, OR8H1, OR8H2, OR8H3, OR8I2, OR8J1, OR8J3, OR8K1, OR8K3, OR8K5, OR8U1, OR8U3, OR8U8, OR9G1, OR9G4, OR9G9, OR9I1, OR9Q1, OR9Q2, OSBP, OSBPL5, OTUB1, OVCH2, OVOL1, P2RX3, P2RY2, P2RY6, P4HA3, PAAF1, PACS1, PACSIN3, PAFAH1B2, PAK1, PAMR1, PANX1, PANX3, PARVA, PATE1, PATE2, PATE3, PATE4, PATL1, PAX6, PC, PCF11, PCNX3, PCSK7, PDE2A, PDE3B, PDGFD, PDHX, PELI3, PEX16, PGA3, PGA4, PGA5, PGAP2, PGGHG, PGM2L1, PGR, PHF21A, PHLDA2, PHLDB1, PHOX2A, PHRF1, PICALM, PIDD1, PIH1D2, PIK3C2A, PITPNM1, PIWIL4, PKNOX2, PKP3, PLAAT2, PLAAT3, PLAAT4, PLAAT5, PLCB3, PLEKHA7, PLEKHB1, PLET1, PNPLA2, POGLUT3, POLA2, POLD3, POLD4, POLR2G, POLR2L, POU2AF1, POU2AF2, POU2AF3, POU2F3, PPFIA1, PPFIBP2, PPME1, PPP1CA, PPP1R14B, PPP2R1B, PPP2R5B, PPP6R3, PRCP, PRDM10, PRDM11, PRDX5, PRG2, PRG3, PRMT3, PRPF19, PRR5L, PRRG4, PRSS23, PSMA1, PSMC3, PSMD13, PTDSS2, PTGDR2, PTH, PTPMT1, PTPN5, PTPRCAP, PTPRJ, PTS, PUS3, PYGM, QSER1, RAB1B, RAB30, RAB38, RAB39A, RAB3IL1, RAB6A, RAD9A, RAG1, RAG2, RAPSN, RASGRP2, RASSF10, RASSF7, RBM14, RBM14-RBM4, RBM4, RBM4B, RBM7, RBMXL2, RCE1, RCN1, RCOR2, RDX, RELA, RELT, REXO2, RHOD, RHOG, RIC3, RIC8A, RIN1, RNASEH2C, RNF121, RNF141, RNF169, RNF214, RNF26, RNH1, ROBO3, ROBO4, ROM1, RPL27A, RPLP2, RPS13, RPS25, RPS3, RPS6KA4, RPS6KB2, RPUSD4, RRAS2, RRM1, RRP8, RSF1, RTN3, RTN4RL2, SAA1, SAA2, SAA2-SAA4, SAA4, SAAL1, SAC3D1, SART1, SAXO4, SBF2, SC5D, SCGB1A1, SCGB1C1, SCGB1D1, SCGB1D2, SCGB1D4, SCGB2A1, SCGB2A2, SCN2B, SCN3B, SCN4B, SCT, SCUBE2, SCYL1, SDHAF2, SDHD, SELENOH, SERGEF, SERPING1, SERPINH1, SESN3, SF1, SF3B2, SHANK2, SIAE, SIDT2, SIGIRR, SIK2, SIK3, SIPA1, SIRAL1, SIRT3, SLC15A3, SLC17A6, SLC1A2, SLC22A10, SLC22A11, SLC22A12, SLC22A24, SLC22A25, SLC22A6, SLC22A8, SLC22A9, SLC25A22, SLC25A45, SLC29A2, SLC35C1, SLC35F2, SLC36A4, SLC37A2, SLC37A4, SLC39A13, SLC3A2, SLC43A1, SLC43A3, SLC5A12, SLC67A1, SLC6A5, SLCO2B1, SLN, SMCO4, SMPD1, SMTNL1, SNX15, SNX19, SNX32, SORL1, SOX6, SPA17, SPATA19, SPCS2, SPDYC, SPI1, SPINDOC, SPON1, SPTBN2, SPTY2D1, SRPRA, SRSF8, SSH3, SSRP1, ST14, ST3GAL4, STARD10, STIM1, STIP1, STK33, STT3A, STX3, STX5, SVIP, SWAP70, SYT12, SYT13, SYT7, SYT8, SYT9, SYTL2, SYVN1, TAF10, TAF1D, TAF6L, TAGLN, TALDO1, TBC1D10C, TBCEL, TBX10, TCIRG1, TCN1, TCP11L1, TEAD1, TECTA, TENM4, TESMIN, TEX12, TH, THAP12, THRSP, THY1, THYN1, TIGD3, TIMM10, TIMM10B, TIMM8B, TIRAP, TKFC, TLCD5, TM7SF2, TMEM109, TMEM123, TMEM126A, TMEM126B, TMEM132A, TMEM134, TMEM135, TMEM138, TMEM151A, TMEM179B, TMEM216, TMEM218, TMEM223, TMEM225, TMEM25, TMEM258, TMEM41B, TMEM45B, TMEM80, TMEM86A, TMEM9B, TMPRSS13, TMPRSS4, TMPRSS5, TMX2, TNNI2, TNNT3, TOLLIP, TOP6BL, TP53AIP1, TP53I11, TPCN2, TPH1, TPP1, TRAF6, TRAPPC4, TREH, TRIM21, TRIM22, TRIM29, TRIM3, TRIM34, TRIM44, TRIM48, TRIM49, TRIM49D2, TRIM5, TRIM51, TRIM6, TRIM6-TRIM34, TRIM64, TRIM64B, TRIM64C, TRIM66, TRIM68, TRIM77, TRMT112, TRPC6, TRPM5, TRPT1, TSG101, TSGA10IP, TSKU, TSPAN18, TSPAN32, TSPAN4, TSSC4, TTC12, TTC17, TTC36, TTC9C, TUB, TUT1, TYR, UBASH3B, UBE2L6, UBE4A, UBQLN3, UBQLNL, UBTFL1, UBXN1, UCP2, UCP3, UEVLD, UNC93B1, UPK2, UQCC3, USH1C, USP2, USP28, USP35, USP47, UVRAG, VEGFB, VPS11, VPS26B, VPS37C, VSIG2, VSTM5, VWA5A, VWCE, WDR74, WEE1, WNT11, WT1, XRRA1, YAP1, YIF1A, YPEL4, ZBED5, ZBTB16, ZBTB3, ZBTB44, ZC3H12C, ZDHHC13, ZDHHC24, ZDHHC5, ZFP91, ZFPL1, ZFTA, ZNF143, ZNF195, ZNF202, ZNF214, ZNF215, ZNF408, ZNHIT2, ZNRD2, ZP1, ZPR1, ZW10
Column: 41422_2022_736_MOESM11_ESM.xlsx-Copy_number_deletion-11q23_2
Caption: 17q24.3 and 22q11.23, among others (see Materials and methods; Fig. 1g; Supplementary information, Table **S2**)  Table S2

Genes (681): ABCD4, ABHD13, ACAD8, ACAT1, ACHE, ACTR3B, ADAM15, ADAM17, ADCY3, ADCY6, ADD2, ADGRL2, AFG3L2, AGA, AHDC1, AJM1, AKAIN1, AKAP19, AKAP9, AKR7A2, ALDH1A1, ALDH4A1, ALDH6A1, ALDOA, ALG2, ALG5, ALK, ALPK3, AMDHD2, ANGEL1, ANGPTL7, ANKIB1, ANXA7, AP1G2, AP1M1, AP4B1, APEX1, APOH, APRT, ARCN1, ARFGAP1, ARFGEF2, ARG2, ARHGAP17, ARHGAP26, ARHGEF10, ARHGEF40, ARHGEF7, ARL2, ARL3, ARSK, AS3MT, ASB6, ASCC1, ASRGL1, ATAD1, ATG16L1, ATG2B, ATG9A, ATP13A1, ATP13A2, ATP2B4, ATP6V1A, ATP8A2, B3GNT2, B3GNT7, BAG1, BAG5, BAZ1B, BBS7, BEGAIN, BIN2, BRIX1, BSDC1, BSPRY, BTF3, BZW2, C11orf68, C1GALT1, C6orf89, C9, C9orf78, CACHD1, CADM3, CALU, CAMK2G, CAMSAP1, CARM1, CBX3, CCDC112, CCDC124, CCNT1, CD44, CDC42BPA, CDH18, CELSR2, CFL1, CGREF1, CHPF, CIC, CKB, CLGN, CLPP, CNDP2, CNTN3, COCH, COL4A3, COL7A1, COMMD8, COPE, COPS7B, COQ10A, COQ9, CPNE3, CPNE4, CPNE6, CRMP1, CSNK2A2, CSRP2, CTSA, CUL2, CUTC, CYB5R1, CYP27A1, CYP2S1, CYRIA, DAD1, DAG1, DAGLB, DBN1, DCAF11, DCAF5, DCC, DCLK1, DDHD1, DDX1, DDX24, DDX31, DDX47, DDX49, DDX55, DENND10, DENND4C, DGLUCY, DHRS7, DIAPH1, DIRAS1, DKK3, DLAT, DLGAP4, DMGDH, DMRTA2, DMXL2, DNAJB5, DNAJC25, DNMT1, DOHH, DPT, DPY19L3, DROSHA, DUSP11, DYNC1LI2, DYNLT2B, EBNA1BP2, ECHS1, ECI1, EEF2, EFEMP1, EHBP1, EIF2S1, EIF3G, EIF5, ELAVL4, ELL, EML6, ENTR1, EPCAM, EPDR1, EPHB2, ERGIC1, ERLEC1, ERP44, ESPN, ETFA, ETHE1, EXD2, EXOC3, EXOSC2, FAAH, FAHD1, FAM114A1, FAM174A, FAM20C, FARP2, FBH1, FBXL18, FBXO2, FBXO38, FDX1, FGGY, FHL2, FHL5, FITM2, FKBP15, FLOT2, FMNL2, FOXK1, FRYL, FSHB, FSTL4, FUBP3, GABRB3, GALC, GALNT17, GALNT5, GANC, GAPVD1, GASK1B, GATAD2A, GATC, GATD3, GATM, GEMIN2, GEMIN5, GFM2, GGPS1, GGT5, GKAP1, GLRX, GLUD1, GNAQ, GNAS, GNAZ, GNB3, GNE, GNL2, GNPDA2, GNPNAT1, GOLGA1, GOLGA2, GOLGA5, GOLM1, GORASP2, GOT1, GOT2, GPALPP1, GPATCH4, GPD2, GPHN, GPI, GPR107, GPRIN3, GRIA4, GSTM1, GSTM2, GSTM3, GSTM4, GTF2A1, GTF2F1, GYS1, HABP4, HACD3, HACL1, HACL2, HADHA, HERC5, HEXB, HIBCH, HIF1AN, HK1, HM13, HNRNPA0, HNRNPAB, HNRNPM, HPS6, HSPA5, HSPA9, HSPD1, HSPH1, IARS1, ICA1, ICE1, IDH2, IDH3A, IFNGR1, IFT172, IGFBP5, IGSF21, IL17RC, ILF3, INPP5F, INTS5, INVS, IPO13, IPO4, IQGAP2, IRGQ, ITGB6, ITM2C, JUN, JUND, KCNA4, KCND2, KCNT2, KCTD14, KCTD21, KDF1, KHSRP, KIDINS220, KIF2A, KLHDC2, KNDC1, KRI1, LCLAT1, LGALS3, LIMCH1, LIPT2, LMAN2, LMBRD2, LONP1, LRPAP1, LSM14A, LSR, LTAP1, LYSMD2, LYSMD3, LYZ, LZIC, MACROD1, MAN2A2, MAP1A, MAP3K20, MAP3K4, MAPK12, MARS2, MAST3, MBLAC1, MBLAC2, MCF2L, MCFD2, MCM6, MCOLN3, MCU, MED24, MED4, MESD, MGAT1, MGAT5, MGMT, MIA2, MIA3, MINDY3, MLLT1, MLYCD, MPHOSPH10, MRFAP1, MRNIP, MRPS35, MSTN, MTA2, MTFMT, MTHFD2, MTSS2, MYCBP2, MYDGF, MYH9, MYO1B, MYO7A, NAA30, NAA35, NAAA, NADSYN1, NANS, NARS1, NARS2, NAXD, NCBP1, NCDN, NCEH1, NCOA1, NCOA2, NCOR1, NDUFAF2, NDUFB4, NEK1, NEK9, NENF, NFIC, NLRX1, NMT2, NOL4, NOP16, NOP53, NOS1, NPM1, NPR2, NPTN, NR2F6, NRCAM, NRXN3, NTS, OCIAD1, OCIAD2, OCLN, OLFM1, OLFM3, OLFML3, OMA1, OSBP2, OSBPL6, OSGEP, PAFAH2, PALM2AKAP2, PALS1, PARP2, PBLD, PCCA, PCCB, PCDH1, PCDHB1, PCF11, PCK1, PCYOX1, PDE12, PDE2A, PDE8B, PDGFC, PDK1, PDXP, PDZD2, PEG3, PEPD, PFKL, PGBD5, PGP, PHAX, PHYHD1, PIGT, PIK3AP1, PIK3R1, PITHD1, PJA2, PKLR, PLA2R1, PLCB4, PLCXD3, PLEK, PLXNA4, PM20D2, PNKD, PNKP, POP7, PPFIA3, PPIP5K2, PPM1L, PPOX, PPP1R3D, PPP4R4, PRKACA, PRKAR2B, PRKCSH, PRKD1, PRKD3, PRKG2, PRRC1, PRUNE2, PRXL2A, PSAT1, PTEN, PTN, PTPN1, PTPN9, PTPRZ1, PTS, PURB, PURG, PUS7, PUSL1, PXK, QSOX2, R3HDM2, RAB11FIP2, RAB12, RAB22A, RAB3B, RAB6B, RAB8A, RABAC1, RALGAPA1, RANBP1, RARS2, RBM28, RBM42, RCC1L, RCN3, RDH11, RECQL, REXO4, RFC1, RHOG, RHOT2, RIOX1, RMND5A, RNF145, RNLS, RNMT, ROR1, RPS16, RPS19, RPS6KA1, RRBP1, RRP12, RTBDN, RTRAF, RUFY2, RWDD4, SAFB2, SAMD4A, SCAF1, SCAMP2, SCAMP3, SCD, SCG3, SCG5, SCLY, SDAD1, SDHAF3, SDR39U1, SEC16A, SEC23A, SEC24A, SEC61G, SERPINA6, SERPINE2, SETD7, SFT2D3, SGCB, SGCD, SGTA, SH3GL1, SIRT3, SIRT6, SLC17A8, SLC25A1, SLC25A22, SLC25A23, SLC27A6, SLC30A6, SLC35E1, SLC7A14, SLC8A3, SLC9D1, SMYD5, SNAP47, SNCG, SNX30, SNX8, SOD1, SP100, SPARC, SPATS2, SPIN1, SPTLC2, SSC5D, SSH3, SSX2IP, ST13, ST14, ST8SIA4, STARD10, STARD7, STAT4, STAT6, STEAP3, STK24, STOML1, STOML2, STUB1, STX10, STX18, SUCLA2, SULF2, SURF4, SURF6, SYNJ1, SYT5, SYTL1, TASP1, TBL2, TCAF2, TCEA1, TFAM, TGFBR1, TGFBR3, TGOLN2, THAP4, THOP1, TK2, TKFC, TLN1, TMED10, TMEM126B, TMEM163, TMEM168, TMEM214, TMEM38A, TMEM38B, TMEM59, TMEM87B, TMX1, TMX3, TOM1, TOR1AIP1, TOR1AIP2, TOR1B, TOR3A, TPGS1, TPP2, TRAPPC8, TRIM28, TRIM33, TRIP10, TRIP11, TSHB, TSLIG3A, TTC27, TTC39B, TTC7B, TUBGCP2, TUBGCP3, TXNDC15, TXNL1, UBA2, UBLCP1, UBR1, UBXN6, UFD1, UGCG, UGGT1, UQCRQ, URGCP, UROS, USP14, USP35, USP39, USP40, USP53, VAC14, VAPA, VDAC2, VKORC1L1, VMAC, VRK2, VTI1A, VTI1B, VWA1, WDR1, WDR17, WDR20, WDR25, WDR55, WDSUB1, WFS1, WHRN, WLS, WRN, XPA, XPR1, XRCC4, XTBD1, YIF1B, YTHDF2, ZDHHC17, ZHX1, ZKSCAN1, ZMAT4, ZMPSTE24, ZMYM4, ZNF483, ZNF516, ZNF622
Column: 41422_2022_736_MOESM11_ESM.xlsx-CIS_genes-cis_Protein
Caption: 17q24.3 and 22q11.23, among others (see Materials and methods; Fig. 1g; Supplementary information, Table **S2**)  Table S2

Paper: PMC9715725 (part 1 of 5)
